Paper: PMC8899012
Source: Rummagene, which extracts columns of genes from supplementary tables. Genes are given as human symbols even where the study used another organism, and not in the table's order.

Column: fimmu-13-793610.nxml--E3_Ubiquitin_ligases
Caption: The E3 ubiquitin ligases linked to UBE2L3 and their corresponding functions are summarized in **Table 1**  The E3 Ubiquitin ligases linked to UBE2L3 and their related functionsE6APOspGsopANleLNDFIP1PARKINARIH1ARIH2RNF19ARNF19BRNF144BRNF31CCNB1IP1CBLTRAF6BRCA1/BARD1RNF213TRIM63TAX
Genes (13): CNTN2, ARIH1, TRAF6, NDFIP1, ARIH2, RNF19B, CBL, RNF31, TRIM63, RNF213, RNF144B, RNF19A, CCNB1IP1
